Paper: PMC5430701
Source: Rummagene, which extracts columns of genes from supplementary tables. Genes are given as human symbols even where the study used another organism, and not in the table's order.

Column: 41598_2017_Article_996.nxml--Unnamed_1
Caption: of the modules along with the pathways they associate with are given in Table **2**  Non-Metastasis and Metastasis modules along with pathway information and p-valueantigen processing and presentationPDE4BCCL5CXCL10CCND2CYP1B1WARSMMP9PFKPTAP1ARHGAP4SLC2A3cytokine-cytokine receptor interaction, chemokine signalling pathway, NOD-like receptor signaling pathway, cytosolic DNA-sensing pathway, toll-like receptor signaling pathway.Metastasis modulescytokine-cytkine receptor interaction, chemokine signalling pathway, NOD-like receptor signaling pathway, cytosolic DNA-sensing pathway, toll-like receptor signaling pathway.tryptophan metabolism, aminoacyl-tRNA biosynthesisPDYNESR1LCAT
Genes (14): TAP1, CYP1B1, ESR1, PDYN, CCL5, PFKP, ARHGAP4, CCND2, SLC2A3, MMP9, CXCL10, WARS1, PDE4B, LCAT
